Paper: PMC5480995
Source: Rummagene, which extracts columns of genes from supplementary tables. Genes are given as human symbols even where the study used another organism, and not in the table's order.

Column: pone.0179732.s006.xlsx-Figs_2A_and_S2_Nanostring_kit-Figs_2A_and_S2_Fig_Nanostring_mRNA_counts_kit
Caption: additional inhibition assays using independent prostate and breast cancer samples (see S4 Fig and **S2 Table**)  Excel book with statistical analyses used in the assessment of DNA and RNA extraction kits.This Excel book contains data used to generate figures, and statistical analyses used in data comparisons. Each tab represents data for each figure or panel, as labeled. All statistical tests reported in this study were done using the GraphPad Prism v7 software (GraphPad Software Inc., USA).(XLSX)  Click here for additional data file
Genes (48): CCN1, RNF10, SEC24D, POLR1B, TDG, CCNA2, ASPA, KLF10, HIF1A, LGI1, EXOC2, ICAM1, CHGB, AMD1, H1-3, C11orf58, HBEGF, NTS, ABCC4, ZSCAN32, STAT6, TRA2B, UBE2B, SHCBP1, PROSER1, TNFAIP3, DNAJB9, ITM2B, PSMC4, EDN1, APC, CDH1, PPFIA2, THBS1, MMP2, LDHA, ACTB, ZBTB44, PTGS2, NDUFV3, TRAF4, ADM, TFRC, IL1B, IGF2R, HDAC1, TYMS, TP53
